Paper: PMC11081990
Gene lists read by software from the paper's tables and supplementary files (Rummagene). Names were converted to human gene symbols, whatever the organism studied; row order is not kept.

Column: 432_2024_5774_MOESM1_ESM.csv--Gene
Genes (13): GCSH, LIAS, FDX1, SLC31A1, ATP7B, DBT, LIPT1, PDHB, DLAT, DLD, DLST, ATP7A, PDHA1

Column: 432_2024_5774_MOESM3_ESM.csv--id
Genes (53): NDC80, ASPM, IGF2BP1, DLGAP5, ANLN, NEK2, PLK1, SH2D5, SLC16A1, CCNA2, KCNV1, KNL1, SKA3, SERPINB5, ABCC2, F2, CDC25C, GNPNAT1, KRT81, CKAP2L, KIF4A, HJURP, LDHA, NEIL3, ADM, TPX2, PRC1, HMMR, RRM2, CCNB1, PLCD3, ECT2, SACK1A, ARHGAP11A, KRT6A, GREB1L, DEPDC1B, SLC2A1, TESMIN, RUMY2, GAPDH, FOXM1, RHOV, CDCA2, E2F7, GJB3, TFAP2A, KIF20A, RHCG, KIF14, EXO1, OIP5, CDCA5

Column: 432_2024_5774_MOESM4_ESM.csv--Unnamed_0
Genes (46): OIP5, HMMR, PLK1, CCNB1, E2F7, HJURP, IGF2BP1, ADM, SERPINB5, KRT6A, GAPDH, KIF20A, RRM2, GJB3, ABCC2, CCNA2, CKAP2L, GNPNAT1, FOXM1, PLCD3, SACK1A, ASPM, NEIL3, DLGAP5, TESMIN, RUMY2, EXO1, KNL1, KIF4A, PRC1, ARHGAP11A, CDC25C, SLC2A1, NDC80, RHOV, SH2D5, TFAP2A, LDHA, SKA3, F2, SLC16A1, RHCG, GREB1L, DEPDC1B, KCNV1, CDCA5
